Paper: PMC6718811
Gene lists read by software from the paper's tables and supplementary files (Rummagene). Names were converted to human gene symbols, whatever the organism studied; row order is not kept.

Column: mmc3.xlsx-Sheet1-Table_S2_Differential_gene_expression_upon_cisplatin_treatment
Caption: See also Figure S5 and **Table S2**  Table S2. Differential Gene Expression upon Cisplatin Treatment, Related to Figure 4Genes with contrasting or similar expression changes after cisplatin treatment (2 μM, 72 hours), in sensitive (‘sens’) versus resistant (‘res’) cell lines are indicated. Genes highlighted in yellow were selected for follow-up analysis
Genes (18): IFIT2 NDC80 DLGAP5 HMMR KPNA2 H2BC12 CPA4 ISG15 G3BP2 IFIT1 IFIT3 IFI44 GJA1 H2BC11 NEK2 GDF15 DEPDC1 CDKN1A
